Paper: PMC9357330
Source: Rummagene, which extracts columns of genes from supplementary tables. Genes are given as human symbols even where the study used another organism, and not in the table's order.

Column: 12920_2022_1328_MOESM1_ESM.xlsx-Sheet1-Gene_name
Caption: This study evaluated the protein profiles of **1**  Additional file 1. The list of diffrentially abundant proteins
Genes (122): AADAC ACTN1 ALYREF ARHGEF18 ARSB ATP5MK ATP6V1E1 BST1 BUD23 BYSL C1QTNF3 CA3 CA8 CCDC47 CD209 CD44 CFAP20 CFHR5 COL5A1 COX6C CRISP3 CRMP1 CTHRC1 CXCL14 DHRS7B DLG3 DOK2 EIF2B4 ENPP1 ERMAP FADS2 FAM162A FAP FBXO4 FGG FLNA FRZB FSTL1 GAPDHS GIPC1 GOLGA1 GPX8 GSTT1 GZMH H1-1 H1-2 H2BC15 H2BC26 HBA1 HBB HBD HBG1 HEATR5A HFE HLA-B HLA-DRB3 HMGB2 HP HTRA1 IL36G ISG15 ITM2B LPA LPAR1 LTBP1 LYPD3 LYZ MGMT MICOS10 MPC2 MRPL23 MRPS34 MRPS6 MSI2 MTDH MYH11 NDUFA12 NDUFA6 NHEJ1 OXA1L P2RX7 PDCD10 PEX14 PHAF1 POTEJ PPP1CC PSD3 PTGIS PYM1 RHBDF1 RPL27 RPL29 RPS15 SAA2-SAA4 SAMD9 SCGB1D2 SDHC SGCG SLC43A3 SLIRP SLURP1 SMAD5 SNRNP70 SPINT2 SRPX SYCP2 SYNPO2 TBC1D22A TMEM106B TNC TPBG TPM1 TPM2 TPM4 TRPV2 TRUB1 TSR2 UQCR10 WDFY4 WWC3 ZFP91 ZFTRAF1

Column: 12920_2022_Article_1328.nxml--Gene_name
Caption: total of 129 proteins were identified with significant increasing and decreasing regulatory changes, including **3**  Top 10 skin proteins with significant up-regulation in chemical warfare victimsMRPS6ISG15UQCR10TSR2RPS15COX6CCXCL14H1-2P2RX7GIPC1
Genes (10): COX6C CXCL14 GIPC1 H1-2 ISG15 MRPS6 P2RX7 RPS15 TSR2 UQCR10
